Paper: PMC12265386
Gene lists read by software from the paper's tables and supplementary files (Rummagene). Names were converted to human gene symbols, whatever the organism studied; row order is not kept.

Column: 40360_2025_Article_966.nxml-Table_1-symbol
Genes (9): MTOR, PPARG, HIF1A, ESR1, PARP1, MMP2, PPARA, STAT3, GSK3B
